Paper: PMC7545447
Source: Rummagene, which extracts columns of genes from supplementary tables. Genes are given as human symbols even where the study used another organism, and not in the table's order.

Column: BMRI2020-8037273.nxml--Symbol
Caption: 1(b)). Among them, RAP1GAP2 and ACTA1 were the most upregulated and downregulated mRNAs, respectively (**Table 1**)  Top 10 upregulated and downregulated mRNAs in AFRAP1GAP2LOC388588DDIT4LPCDHB5TRPV1LOC100509886C1orf93CCDC30CCL18MPHOSPH9ACTA1COLEC11SMOC2ITGB1BP3INMTWIPI1B3GNT2OSTF1HEY1SPON1
Genes (18): NMRK2, SPON1, TRPV1, INMT, OSTF1, COLEC11, HEY1, DDIT4L, PRXL2B, CCDC30, B3GNT2, RAP1GAP2, ACTA1, SMOC2, WIPI1, CCL18, PCDHB5, MPHOSPH9
